Paper: PMC12245816
Gene lists read by software from the paper's tables and supplementary files (Rummagene). Names were converted to human gene symbols, whatever the organism studied; row order is not kept.

Column: Table1.docx-0-Gene
Genes (99): PLAAT4, PRTN3, RRM1, ORC1, KIF23, BARD1, NDC80, TSPAN2, ATAD2, SERPINB10, MT1G, KIFC1, H2AZ1, ASPM, BCL11B, GMNN, RAB13, CCNB2, IGFBP7, MT1X, MT1F, RALGDS, TYMS, SLPI, ANLN, CD24, LXN, SERPINB2, SLC44A1, GINS2, CIP2A, HLA-F, NUSAP1, HMMR, SLC27A2, GGH, TPX2, EAF2, GSTM3, RNASE2, MCM4, CKAP2L, HJURP, DTL, TCEAL9, MKI67, CDKN3, NCAPG, C1QC, DTWD2, TUBB, PSAT1, MSRB3, RRAGD, FBXO5, KIF11, NCAPG2, RRM2, AURKA, AUNIP, PPP1R3C, CCNA2, CEP55, MND1, PRC1, RNASE3, MS4A3, NUCB2, CDC20, GFI1, DEFA4, RAD51AP1, TRIP13, CENPN, KIF14, MCM10, GPI, TTK, POLQ, CEBPE, MYB, STIL, KIF15, BPI, CENPE, CTSG, FUT4, MPO, CENPF, SPC25, ATP8B4, UBE2C, BUB1, APOBEC3B, CCNE2, AIG1, PLK4, S100P, HSD17B12

Column: Table1.docx-1-TF
Genes (34): E2F2, RFX8, TFDP1, EHF, HOXA9, E2F1, ZNF695, ZNF519, E2F8, ZNF215, FOXM1, NFYB, ZNF93, E2F7, ZNF124, MYBL1, DNMT1, MYBL2, ZNF367, GFI1, PRMT3, LYL1, CEBPE, ZIC2, E2F4, ZFP69B, CBX2, MYB, CENPA, ZNF492, ZBED2, AHRR, HMGA1, LTF

Column: Table1.docx-2-TF
Genes (34): CCND1, FOXM1, SMARCB1, TRPS1, ZBTB17, TBX2, FOXO3, RRP1B, FOXO1, E2F1, TP53, MRTFA, GLIS3, MRTFB, E2F4, TBX3, NUPR1, RB1, YAP1, E2F3, RBL1, TAL1, TCF3, GON4L, MYOD1, COPS5, TBX21, TFEB, SPI1, TCF4, YY1, CEBPB, E2F2, MYBL2
